Source: Rummagene, which extracts columns of genes from supplementary tables. Genes are given as human symbols even where the study used another organism, and not in the table's order.

Genes (6): ASF1A BMPR2 CUL5 GOLGA4 NDUFA5 PSMA3
Column: mmc10.xlsx-Table_S9_-_steelblue-Unnamed_8
Caption: selected gene sets across all Co-Cena2 modules. See also Figure S10, Tables S7 and **S9**  Table S9. GOEA CoCena Cytokines, related to Figure 5GOEA for the genes in each CoCena cluster in the cytokines network

Genes (12): BMPR2 CUL5 DHFR2 MAP4K3 NDUFA5 NUP43 PEX3 PSMA3 PSPH ROCK2 UPRT WDR75
Column: mmc10.xlsx-Table_S9_-_steelblue-Unnamed_20

Genes (5): BMPR2 DHFR2 NDUFA5 PIBF1 ROCK2
Column: mmc10.xlsx-Table_S9_-_steelblue-Unnamed_42

Genes (1434): AASDH ABCA2 ABCB1 ABCF2 ABHD13 ABHD16A ABLIM3 ACMSD ACOX1 ACOXL ACP4 ACSL3 ACSL6 ACTA2 ACVRL1 ACYP2 ADAM22 ADAMTS7 ADAT1 ADAT2 ADCK2 ADCY10 ADCY4 ADCY7 ADO ADPRH ADPRHL1 ADRB2 ADSS1 ADSS2 AFTPH AGAP1 AGAP6 AGBL3 AHSA1 AIMP2 AJM1 AJUBA AK2 AK5 AKAP12 AKR1E2 ALB ALDH1A1 ALDH2 ALDH3B1 ALDOA ALG5 ALG6 AMDHD2 AMT ANKLE2 ANKRD23 ANKRD37 ANKRD52 ANKS3 ANXA3 AP1M2 AP2A1 AP3B1 AP4M1 APBA2 APC2 APEX2 APOA1 APOLD1 AQP11 AR ARC ARF6 ARHGAP12 ARHGAP4 ARHGEF38 ARL5A ARL6IP5 ARMCX3 ARPC3 ARRB2 ARRDC3 ASCL5 ASF1A ASGR1 ASH1L ASIP ASL ASXL1 ATAT1 ATF2 ATF3 ATG9A ATOH8 ATP1A4 ATP1B2 ATP1B3 ATP2A2 ATP5IF1 ATP5MC2 ATP6V0B ATP9B ATPAF2 AXIN1 AXIN2 B3GNT7 B4GALT6 BAG3 BAIAP3 BAMBI BAZ2B BBS7 BCAR3 BCAT2 BCKDHA BCL2 BCL6 BCL7B BDH1 BDH2 BET1 BICC1 BICD2 BMF BORCS8-MEF2B BPI BPNT1 BRICD5 BRPF3 BTBD18 BTG3 BTN2A2 BUD23 C11orf71 C12orf60 C14orf93 C15orf61 C15orf62 C1R C1orf159 C1orf216 C1orf226 C1orf35 C20orf144 C3 C4BPB C6orf163 CABP7 CACNA1E CACNG8 CAMK1D CAMK2G CAMSAP1 CAMSAP3 CAPN10 CARHSP1 CARMIL1 CASZ1 CBFB CBR1 CCDC125 CCDC25 CCDC30 CCDC40 CCDC43 CCDC88A CCDC91 CCDC9B CCNI2 CCNJL CCNL2 CCNT2 CCP110 CCR2 CCR5 CCR6 CD109 CD1E CD2 CD200R1L CD27 CD37 CD40LG CD79B CDA CDC25A CDC50A CDH1 CDH2 CDHR3 CDIN1 CDK5 CDKAL1 CDKN1A CDKN2AIP CDKN3 CDV3 CEACAM1 CEBPZOS CEL CELF2 CELF3 CELSR1 CENPA CENPQ CENPU CENPW CEP162 CEP250 CEP290 CEP350 CEP89 CEP95 CFAP20DC CFAP251 CFAP44 CFAP99 CFD CHCHD6 CHD7 CHEK2 CHODL CHRNA5 CHST12 CHST8 CIAO1 CIB2 CIB3 CILK1 CIMIP2B CIP2A CIRBP CIT CKAP2L CKM CKS2 CLDN5 CLEC17A CLEC18A CLIP4 CLN3 CLPB CLSTN1 CLTA CLTCL1 CMTM3 CNFN CNPY4 CNTNAP1 CNTROB COA5 COLGALT1 COMT COP1 COPG1 COX18 COX5A CPLANE1 CPNE4 CPSF7 CPXM1 CRAMP1 CRBN CREB1 CRIP1 CRIP2 CRYBG3 CSNK1G1 CST3 CTAGE1 CTIF CTNNAL1 CTNNBL1 CTU2 CUL2 CUTC CUZD1 CYB5R3 CYBA CYP11A1 CYP27B1 CYP4F22 CYP4F3 CYP4V2 DAAM1 DALRD3 DAPK1 DAZAP1 DCAF6 DCTD DCUN1D2 DDA1 DDIAS DDOST DDX46 DDX54 DEDD2 DENND11 DENND2B DENND4A DEPDC1 DEPDC4 DERL2 DES DGCR6 DGCR8 DHFR2 DHODH DHRS4 DHRSX DIAPH3 DIMT1 DIPK1B DIS3 DISP3 DMTF1 DNAJC11 DNAJC14 DNAJC17 DNAJC2 DNAJC21 DNAJC25 DNAJC7 DNASE1L3 DNASE2 DNM1L DOC2A DOK4 DOK6 DOT1L DPH1 DPH2 DPH3 DPM3 DPYD DRAP1 DRP2 DSC2 DSE DSG2 DTD2 DTX3 DUS1L DUS2 DUS3L DYNLT5 DYRK2 EARS2 ECD ECHDC2 ECHDC3 EDEM3 EDF1 EEF1D EFNB2 EGR1 EHBP1L1 EIF3E EIF4A1 EIF4E3 EIF4G1 ELAC2 ELAPOR2 ELK1 ELOVL3 EML5 ENDOV EPB41 EPB41L1 EPB41L3 EPB42 EPC2 EPHX1 EPN1 EPSTI1 EPX ERC1 ERG28 ERGIC3 ERLIN1 ESYT2 ETF1 ETFA ETS2 EWSR1 EXOSC1 EYA2 EZH1 F2R F7 FAAP24 FAF1 FAHD2A FAM124B FAM156B FAM169A FAM177B FAM178B FAM184B FAM186B FAM194C FAM209B FAM20B FAM20C FAM221B FAM241B FAM32A FAM53C FAM76B FAM89A FAR1 FAR2 FASTKD4 FBN1 FBXO7 FBXW4 FCSK FGD4 FGF2 FH FHAD1 FIGNL1 FIRRM FKBP4 FKBP5 FLVCR1 FMC1 FNDC11 FNDC3A FNDC9 FPR1 FREY1 FSD1L FTH1 FTSJ3 FUT1 FUT4 FUT7 GAB4 GALNT10 GALNT11 GAN GATC GCDH GCLC GCNA GCNT7 GEMIN8 GGACT GGN GIGYF1 GIMAP8 GINM1 GJC2 GLA GLDC GLMN GLMP GLT1D1 GNB2 GNMT GNRH1 GNRH2 GOLGA5 GOLT1A GP5 GPATCH8 GPD2 GPHA2 GPR162 GPR183 GPR21 GPR82 GPSM1 GPX3 GRIK1 GRIK3 GRIK4 GRK7 GRPEL1 GSN GSTZ1 GTF2F2 GTPBP2 GTSF1L GUCY1A1 GVQW3 H2BC15 H2BC18 H3-5 H4C8 H6PD HACD3 HACL1 HADH HAL HCAR1 HDAC1 HEATR5B HEBP1 HEMGN HERC4 HHAT HHATL HHEX HIPK1 HIRA HK1 HLF HMGB3 HMOX1 HNRNPH1 HNRNPK HNRNPM HOPX HPGD HPGDS HPS1 HPS3 HPS5 HPX HSD17B6 HSF5 HSH2D HSP90AA1 HSPA14 HSPA9 HSPBP1 HSPH1 HTT HYKK IBTK ID1 ID2 ID3 IFI30 IFI35 IFI6 IFIT1B IFITM1 IFT122 IFT140 IFT172 IFT27 IFT52 IFT74 IGHMBP2 IGLL1 IL20RB IL27 IL2RB IL40 IL6ST INPP1 INPP4A INPP5D INPP5K INTS10 INTS6 IQCC IQGAP2 IRF8 ISOC1 ITGA2B ITGB3BP ITGB4 ITPKB ITPRIPL2 JAGN1 JAML JMJD7 JUN KANSL2 KATNA1 KBTBD3 KCMF1 KCNMB1 KCNMB3 KCNQ4 KCNQ5 KCTD20 KDM1B KDM2A KDM2B KDM6B KEL KHDC1 KHDRBS2 KIAA0319L KIAA1143 KIF14 KIF16B KIF17 KIF20B KIF21B KIF26A KIF27 KIFAP3 KIR3DL2 KLC3 KLF7 KLHL15 KLHL35 KLRC4 KLRD1 KMT5B KNDC1 KNOP1 KPNA3 KRT18 KRT2 KRT23 KRT5 KRTAP29-1 KTN1 KY KYAT1 LAG3 LAT LDHC LDLRAD2 LEKR1 LETM2 LGALS2 LGALS9B LHB LIAT1 LILRA5 LILRA6 LIMK1 LOX LOXL3 LPIN2 LRP3 LRRC23 LRRC27 LRRC34 LRRC40 LRRCC1 LSM1 LSMEM2 LTAP1 LTO1 LY9 LYG1 LYNX1 LYPD5 LZTS3 MAD2L1 MAFK MAG MAGI3 MAGOHB MAL MALSU1 MAMDC4 MAN1C1 MANBAL MAOB MAP2K5 MAP3K10 MARF1 MATK MBP MBTPS1 MBTPS2 MCAT MCM3AP MCM6 MCM9 MCRIP2 MDH1 MED10 MED12L MED26 MED29 METAP1 METRN METTL13 METTL16 MFF MFN1 MFNG MGAT5 MGME1 MICA MID1IP1 MIIP MINPP1 MKRN1 MKS1 MLANA MLEC MMP21 MMP8 MMUT MNMIP1 MOAP1 MOB3B MOCOS MON2 MORC3 MORF4L2 MORN3 MOV10 MPP7 MRE11 MRPL2 MRPL39 MRPL51 MRPS18B MRPS2 MS4A3 MSC MSL3 MSRA MT1E MTFP1 MTHFSD MTMR11 MTMR9 MTPN MTUS1 MTX1 MUC12 MUC16 MX1 MXRA7 MYCBPAP MYCL MYCN MYEF2 MYL5 MYLK4 MYNN MYO1B NAA40 NAAA NABP1 NADK2 NAPEPLD NAXE NCLN NDRG4 NDUFAB1 NDUFAF2 NDUFB10 NDUFB5 NDUFB6 NDUFC2 NECAB1 NEDD4 NEK6 NELFB NFASC NFE2L3 NFX1 NFXL1 NGLY1 NIM1K NIPAL4 NIPSNAP3A NLRP1 NMNAT1 NMRAL1 NOM1 NPAT NPEPPS NPIPB4 NPL NPTX1 NQO2 NR1I2 NR2F6 NR3C1 NRM NRN1 NSD1 NSD2 NSMCE1 NSMCE3 NSUN5 NSUN7 NT5DC3 NTAQ1 NTHL1 NUFIP2 NUP37 NUP58 NUP93 NUTF2 NUTM2B NYNRIN OAZ1 OAZ2 OBSL1 ODF2 OFD1 OIP5 OLFML2B OMG OR52N4 OR7D2 ORC2 ORC5 ORMDL1 OSBPL5 OSBPL9 OSGIN1 OTUB2 OTUD5 OXTR P3H3 P4HA2 PAK1 PAK2 PAK6 PALS1 PAQR3 PARP10 PARP16 PARP4 PARVG PATL2 PBX1 PCDH12 PCDHGA6 PCNX4 PDE3A PDLIM2 PDPK1 PDXP PDZD4 PEX14 PEX3 PEX5L PFDN5 PGBD1 PGBD4 PHB1 PHF11 PHF5A PHKA2 PHKB PHTF1 PIK3CG PIM3 PIPOX PKD1L1 PKHD1L1 PKP4 PLA2G12A PLA2G15 PLA2G4A PLAG1 PLCB2 PLCB3 PLCD3 PLCG1 PLCH1 PLEKHA1 PLEKHA4 PLEKHG1 PLEKHN1 PLEKHO1 PLK2 PLK3 PLPP5 PLXDC2 PLXNA1 PM20D2 PMAIP1 PMEL POC1B POF1B POFUT2 POGZ POLD3 POLN POLR2E POLR2G POLR2L POLR3K PON2 POP4 POTEG POTEJ PP2D1 PPIH PPM1D PPP1CC PPP1R13L PPP1R15B PPP1R2 PPP1R21 PPP1R26 PPP1R35 PPP2CA PPP2R3A PPP3CC PRAP1 PRC1 PRDX4 PRKCD PRKCE PRKD3 PRMT7 PROK2 PROZ PRPS1 PRR14 PRR7 PRRG4 PRSS22 PRSS36 PSD3 PSD4 PSMC2 PSMD5 PSMD8 PSMG3 PTBP3 PTMS PTP4A1 PTPRB PTPRG PTPRM PUDP PURB PWP1 PXN PXT1 PYROXD2 RAB10 RAB11FIP2 RAB11FIP5 RAB26 RAB31 RAB33B RAB3IL1 RAB9B RABGGTA RABL2A RAD51 RAD51B RAD54L RAD9B RAI1 RANBP1 RANBP9 RANGRF RAP1A RAP1B RAP1GDS1 RAPGEF2 RASAL1 RASGRF1 RASSF7 RBBP9 RBCK1 RBM25 RBM4B RBMX RBMXL1 RBP7 RBPMS RCBTB1 RDH10 RECQL REELD1 REEP6 REL REV3L REXO2 RGL3 RGS10 RGS18 RHOBTB3 RHOD RIDA RIGI RIOK2 RIPOR2 RMDN1 RNF113A RNF125 RNF170 RNF213 RNF222 RNF24 RNF40 RNF41 RNF6 RPA3 RPAP2 RPL10 RPL10A RPL19 RPL23 RPL27A RPL39 RPL6 RPLP0 RPP30 RPS13 RPS15 RPS17 RPS18 RPS4Y1 RPS6KA4 RPS6KB1 RPS9 RRAD RSAD1 RSPH1 RSPO4 RSU1 RTL8A RUBCN RUFY2 RUFY3 RUMY2 RUVBL1 SAMD13 SAMTOR SAP130 SAR1A SARDH SCAF1 SCAMP2 SCAND1 SCN1B SCPEP1 SDCCAG8 SDSL SEC14L1 SECTM1 SELENOP SEMA3A SEMA4B SENP8 SEPTIN9 SERHL2 SERINC1 SERP2 SETD1A SETD3 SEZ6L SF3B5 SGO2 SGPP2 SH2B3 SH2D3C SH3D19 SH3GLB1 SH3GLB2 SH3YL1 SHC2 SHISA8 SIGLEC12 SIRT5 SIVA1 SLA SLAMF1 SLBP SLC10A5 SLC12A2 SLC14A1 SLC16A3 SLC17A7 SLC24A4 SLC25A10 SLC25A13 SLC25A29 SLC25A39 SLC25A44 SLC29A4 SLC2A5 SLC31A2 SLC35A5 SLC35D4 SLC35E4 SLC36A4 SLC38A1 SLC38A7 SLC39A13 SLC39A4 SLC41A2 SLC45A4 SLC5A2 SLC9B1 SLC9D1 SLCO3A1 SLCO5A1 SLFN12 SLX4 SMAD9 SMC1B SMIM1 SMIM20 SMPD2 SMPD3 SNAI3 SNAPC3 SND1 SNRPA1 SNRPF SNTB1 SNUPN SNW1 SNX12 SNX27 SNX32 SOCS1 SOCS2 SOCS3 SORBS1 SOWAHC SP4 SPAG4 SPAG6 SPATA31G1 SPDYE2B SPG21 SPHK1 SPIN2B SPR SPSB1 SRF SRGAP2B SRP14 SRR SRRM2 SRRT SSBP1 SSBP4 ST3GAL4 ST3GAL5 ST8SIA1 STAC3 STAMBPL1 STARD13 STAT5B STIM2 STING1 STK11 STK11IP STK16 STK17B STK33 STK35 STK36 STMN1 STMN3 STOX1 STRAP STX8 STXBP6 SUGT1 SULT1A3 SULT1C4 SUMO2 SUPT4H1 SYNE2 SYNGR2 SYNGR3 SYNJ2BP SYP SYT12 SYT3 TAB1 TACSTD2 TAF1A TAF1B TAF1C TAFA2 TALDO1 TARBP1 TARBP2 TARM1 TAS2R5 TBC1D14 TBC1D22B TBCB TBL1X TBL1XR1 TBL3 TBXA2R TBXAS1 TCERG1 TCF19 TCP11L1 TDP1 TDRD1 TDRD3 TDRD9 TEAD3 TEDC1 TEKT2 TEKTIP1 TENT2 TENT5A TESPA1 TEX29 TFR2 THEM4 THNSL1 THOC3 THRA THUMPD1 THUMPD3 TIFA TIFAB TIGD1 TIGIT TIMD4 TIMM10B TIMM17A TIMM9 TK2 TKT TLE3 TLN1 TLR1 TM7SF2 TM9SF1 TM9SF2 TMED10 TMED6 TMED9 TMEM131L TMEM147 TMEM17 TMEM184B TMEM184C TMEM204 TMEM254 TMEM263 TMEM273 TMEM37 TMEM41A TMEM41B TMEM86B TMIE TMPRSS3 TMPRSS4 TMPRSS6 TMSB4Y TMUB2 TNC TNFRSF19 TNFSF13 TNFSF13B TNFSF14 TNFSF15 TNK1 TNS4 TOPBP1 TOX2 TP53I13 TPM4 TPP2 TPPP TPPP3 TRABD TRAK1 TRAK2 TRAPPC3 TRAPPC3L TRDMT1 TRERF1 TREX2 TRIM64B TRIM68 TRIM8 TRIP4 TRIR TRPC6 TRPV6 TSC2 TSEN15 TSFM TSHZ1 TSNARE1 TSPAN18 TSPAN31 TSPYL2 TSR2 TSSK4 TTC38 TTC39C TTC7A TTLL3 TTYH1 TUBA1A TUBA4B TUFM TULP3 TUT1 TWNK TXLNG TYSND1 TYW2 UBA2 UBA6 UBASH3B UBE2D1 UBE2D2 UBE2V2 UBXN6 UCK1 UFL1 UGGT1 UGT8 ULK2 UMPS UNC5B UNC79 UPK3B USB1 USO1 USP21 USP36 USP6 UTP6 UTRN UXS1 VAV2 VAV3 VCF1 VDR VEGFB VIM VMA12 VPREB3 VPS11 VPS16 VPS25 VPS35L VPS37D VPS51 VPS54 VWDE WASF1 WASHC4 WDR17 WDR25 WDR31 WDR75 WFDC2 WFDC3 WFS1 WNT11 WNT3 WNT4 WNT9A XPNPEP2 XRN1 XRRA1 XYLT2 YPEL2 YPEL4 YPEL5 YY1AP1 ZBTB17 ZBTB40 ZBTB43 ZBTB46 ZC3H14 ZC3H3 ZC3H7B ZCCHC18 ZDHHC12 ZDHHC3 ZER1 ZFAND5 ZFP69 ZFP90 ZFX ZFYVE9 ZMAT1 ZMYND10 ZNF101 ZNF106 ZNF112 ZNF140 ZNF141 ZNF148 ZNF154 ZNF180 ZNF202 ZNF230 ZNF263 ZNF418 ZNF439 ZNF444 ZNF445 ZNF486 ZNF501 ZNF506 ZNF510 ZNF512B ZNF516 ZNF524 ZNF549 ZNF555 ZNF578 ZNF592 ZNF614 ZNF627 ZNF629 ZNF644 ZNF653 ZNF665 ZNF668 ZNF675 ZNF678 ZNF700 ZNF703 ZNF737 ZNF75A ZNF770 ZNF782 ZNF791 ZNF800 ZNF81 ZNF814 ZNF84 ZNF85 ZNF90 ZNG1A ZNHIT6 ZSWIM3 ZSWIM4 ZSWIM6 ZSWIM8 ZYX
Column: mmc6.xlsx-Table_S5-Unnamed_2
Caption: style of Tukey, showing median, 25th and 75th percentiles. See also Figures S5–S9 and **Table S5**  Table S5. Randomly selected genes, related to Figure 3List of the genes randomly selected benchmarking huva

Genes (9): ERCC8 EZH2 FBXO6 GALC NPC1 PSEN2 RNF4 SYNE1 UBE2L6
Column: mmc9.xlsx-Table_S8_-_darkorange-Unnamed_8
Caption: selected gene sets across all Co-Cena2 modules. See also Figure S10, Tables S6 and **S8**  Table S8. GOEA CoCena Cell count, related to Figure 4GOEA for the genes in each CoCena cluster in the cell count network

Genes (13): CX3CR1 ERCC8 EZH2 FBXO6 GALC IFI16 MRPL10 NPC1 PPP2R5C PSEN2 RAP1B UBE2L6 XPNPEP2
Column: mmc9.xlsx-Table_S8_-_darkorange-Unnamed_20

Genes (22): CX3CR1 DUSP10 ERCC8 EZH2 FBXO6 GALC IFI16 KIF18B MCF2 MRPL10 NPC1 POLQ PPP2R5C PSEN2 RAB29 RAP1B RNF4 SNX5 SYNE1 UBE2L6 VPS26A XPNPEP2
Column: mmc9.xlsx-Table_S8_-_darkorange-Unnamed_31

Genes (17): ABCB8 ABCB9 CRIP2 EFHD1 GSTM2 IL2RA MOCOS MPP2 MYC NPTXR PFN2 POLR1C PRKCA RAPGEF6 STXBP1 TIAM1 TIMM9
Column: mmc9.xlsx-Table_S8_-_gold-Unnamed_8

Genes (29): ADCY6 ANAPC5 ASNS CHMP7 CLDN9 DAPK2 DGAT1 EGLN2 EZH1 GPC3 HKDC1 HOMER3 IL3RA IMPA2 ITGB4 LILRA6 LTA MANBA MLXIP NCF4 NUP188 PAPSS2 RCOR1 SEMA4D SLC29A2 SLC34A3 SRP19 TBXAS1 TPCN1
Column: mmc9.xlsx-Table_S8_-_sandybrown-Unnamed_20

Genes (45): ADCY6 ALDH1A2 ALS2CL ANAPC5 ASNS CD9 CHMP7 CLDN9 CLEC4A CNKSR1 CYGB DAPK2 DGAT1 EGLN2 ELF3 FBN2 GPC3 GRIK1 IL3RA IMPA2 ITGB4 LTA LY6G6C NCF4 NRCAM NUP188 OAZ2 OSCAR PAPSS2 PDLIM7 PLEC PLPPR2 QTGAL RCOR1 RHOQ RRP8 SEMA4D SLC29A2 SLC34A3 SRP19 TBXAS1 TPCN1 TSPYL2 VIPR1 ZNF350
Column: mmc9.xlsx-Table_S8_-_sandybrown-Unnamed_31

Genes (16): ACSL4 CHUK CLTC ETF1 FNTA GCH1 GNAO1 IL12RB1 KAT2B LBR NEXN OAT PSMA3 RAP2B SPCS3 VCPIP1
Column: mmc9.xlsx-Table_S8_-_steelblue-Unnamed_8

Genes (30): ABCD2 ACTL6A BIRC5 CARNS1 CCNB2 CD3G CHST10 CNOT9 DAZAP1 EVL GOSR2 HACD3 HIBCH LARS2 MAP4K1 NOX1 NUP210 POLD1 PPIH PRKCQ PRPS2 PSAT1 RNF43 RPTOR SEPHS1 SEPTIN9 SMPD4 UTP4 XYLB ZNF132
Column: mmc9.xlsx-Table_S8_-_turquoise-Unnamed_20

Paper: PMC9614568
